Gene lists read by software from the paper's tables and supplementary files (Rummagene). Names were converted to human gene symbols, whatever the organism studied; row order is not kept.

Genes (5): CDH1, CDKN1B, CDKN2A, MRC1, STMN1
Column: main.nxml-Table_1-Gene

Genes (14): CCND1, CD274, EGFR, FGFR2, IGFBP7, LGR5, MAP1LC3B, MET, PKM, PKN1, SIRT1, STMN1, TP53, VEGFA
Column: main.nxml-Table_2-Gene

Genes (9): ARID1A, EGFR, ERBB2, FGFR2, FLT4, FOXM1, HMGB1, SIRT1, TACC3
Column: main.nxml-Table_4-Gene

Paper: PMC12836576
